Paper: PMC11673082
Source: Rummagene, which extracts columns of genes from supplementary tables. Genes are given as human symbols even where the study used another organism, and not in the table's order.

Column: biomedicines-12-02852.nxml-Table_4-Unnamed_0
Genes (14): CHRM1, ADRA1A, CHRM5, ADRA2A, ACE2, CHRM3, STAB1, EDNRA, CHRM2, MAS1, ADRB1, CHRM4, ADRB2, CXCR3

Column: biomedicines-12-02852.nxml-Table_5-Unnamed_0
Genes (5): ACE2, MAS1, ADRA2A, STAB1, YES1
